Paper: PMC11263666
Gene lists read by software from the paper's tables and supplementary files (Rummagene). Names were converted to human gene symbols, whatever the organism studied; row order is not kept.

Column: main.nxml-Table_3-CC
Genes (8): C12orf57 C2 C3 C4A C5 C6 C7 C9
